Paper: PMC2905286
Source: Rummagene, which extracts columns of genes from supplementary tables. Genes are given as human symbols even where the study used another organism, and not in the table's order.

Column: 6605723a.nxml--Unnamed_1
Caption: be significantly differentially expressed (P<0.05) between the two groups, of which 61 were annotated (**Table 3**)  Good response vs poor responseTMSB10SPP1IFI30RPS2HLA-BSTK11CTSBIL17RCFTH1CFL1HLA-ATYROBPRPS19RPLP0RPL29HLA-CFTHL12EEF1GRPS10RPLP1TPT1CFLP1IFITM2RPL15RPS16RPL21COAS2RPL18FANCCFAURPS3ASIGLEC5ITGB4BPRPL27ANDUFA4FMN2RPS15AH3F3AS100A11RPL10NME4ATP5ELOC388817ZNF587HSPC016CUEDC2SEC61BMGAT1PSMB5RPS17HADHAAKR7A3RPS26P10HINT1A2BP1SH2B1CYP4X1LDB1XRCC2
Genes (54): RPS19, RPS17, MGAT1, FANCC, RPL29, RPL27A, FTH1, RBFOX1, TMSB10, RPL21, COXFA4, RPS3A, FMN2, CTSB, NME4, SEC61B, TYROBP, HLA-B, CFL1, IFITM2, IFI30, RPS2, PSMB5, TMA7, RPS15A, AKR7A3, RPLP1, CUEDC2, RPL10, EIF6, XRCC2, SH2B1, SIGLEC5, RPLP0, ZNF587, HINT1, RPL15, S100A11, FAU, HLA-A, IL17RC, CYP4X1, TPT1, EEF1G, HADHA, STK11, RPS10, RPL18, H3-3A, ATP5F1E, SPP1, RPS16, HLA-C, LDB1
